Paper: PMC7322569
Source: Rummagene, which extracts columns of genes from supplementary tables. Genes are given as human symbols even where the study used another organism, and not in the table's order.

Column: supplementary_material_tables_ddaa030.xlsx-Table_S9-Unnamed_3
Caption: 79; AUC = 0.67; 95% CI = 0.66–0.69 cohorts (Fig. 2 and Supplementary Material, **Table S1**)  Click here for additional data file
Genes (48): AFF1, ARID5B, ATXN1, BACH2, BANK1, CCL22, CD226, CD40, CD44, CSK, DGKQ, DRAM1, FCGR2A, GRB2, IFIH1, IFNLR1, IKZF1, IKZF2, IKZF3, IL12A, IL21, IRF8, JAK2, JAZF1, LBH, LYN, LYST, MYNN, NFKBIA, PLD2, PRICKLE1, PRKCB, PTPN22, PTPRC, RAD51B, RASGRP3, RNF114, SIGLEC6, SLC15A4, SPATS1, SPRED2, STAT4, SYNGR1, TERT, TNFSF4, TNIP1, WDFY4, ZFP90
